Gene lists read by software from the paper's tables and supplementary files (Rummagene). Names were converted to human gene symbols, whatever the organism studied; row order is not kept.

Genes (54): FOXG1, ELF2, FOXF2, EGR4, SPDEF, KLF11, DMRTC2, ZKSCAN5, ETV7, ETS2, EHF, SP1, E2F6, ELK4, SP2, KLF15, ELF4, KLF14, DMRT3, ETV6, FOXP2, ELF1, SP5, KLF12, KLF16, SP9, RFX7, SOX10, ZNF148, DMRTA1, ASCL1, ERF, GABPA, ETV3, FOXK1, IKZF1, FOXN3, FLI1, FEV, ETV4, KLF2, ETV1, SP3, ELF3, MYOG, ETS1, ETV2, EGR2, KLF5, ELK1, DMRTA2, ETV5, ZNF610, ZBTB7A
Column: elife-91528-supp4.xls-TF_motifs_down_DARs-ALT_ID

Genes (45): KLF2, TCF3, ELK3, KLF10, JUNB, HES5, ATF7, SP9, SP3, KLF12, MLXIPL, USF2, TCF12, EGR1, SP2, ETV5, ZNF708, CTCFL, ELF4, KLF1, ETS2, KLF5, HES2, ZNF460, SP4, MNT, KLF14, FLI1, HES1, JDP2, MYOG, ZBTB7A, SP1, ZBTB14, KLF15, KLF6, ELK1, TFE3, KLF11, ETV4, JUND, KLF3, ZBTB6, KLF7, CREB3
Column: elife-91528-supp4.xls-TF_motifs_promoters_upDEGs-ALT_ID

Genes (17): KLF3, ZNF460, KLF7, ELK3, SP4, KLF11, KLF5, SP3, ELK1, KLF12, KLF15, KLF10, ZNF610, CTCFL, KLF6, SP9, SP2
Column: elife-91528-supp4.xls-TF_motifs_promoters_downDEGs-ALT_ID

Paper: PMC11999699
